Paper: PMC11335200
Gene lists read by software from the paper's tables and supplementary files (Rummagene). Names were converted to human gene symbols, whatever the organism studied; row order is not kept.

Column: 18_2024_Article_5299.nxml--Target
Genes (9): AFF1, FTO, GAPDH, HIPK3, METTL3, RNF220, WTAP, YTHDC1, ZNF609
